Paper: PMC11304246 (part 1 of 4)
Gene lists read by software from the paper's tables and supplementary files (Rummagene). Names were converted to human gene symbols, whatever the organism studied; row order is not kept.

Column: ADVS-11-2400692-s008.xlsx-Sheet1-Table_1_Antibodies
Genes (26): PCBP2, URB2, RTRAF, SMC2, PABPC1, SYCP3, DDX6, RPS6, ADAR, DDX55, FXR2, DAZ1, ELAVL1, FXR1, RPL11, CIRBP, TBL2, EGFR, CCT3, EIF4G3, PA2G4, UCHL1, RAD21, FEN1, CDK1, G3BP1

Column: ADVS-11-2400692-s003.xlsx-Testis-Unnamed_1
Genes (11): KIT, VWF, UTF1, SYCP3, SOX9, TNP1, CD3E, DLK1, ACTA2, CD14, MYH11

Column: ADVS-11-2400692-s003.xlsx-Testis-Unnamed_2
Genes (6): CD163, UCHL1, TPSAB1, PRM1, IGF1, MYH11

Column: ADVS-11-2400692-s003.xlsx-Germ_Cells-gene
Genes (12): SPO11, ZBTB16, PIWIL1, STRA8, KIT, PIERCE1, PRM1, TXNDC2, OVOL2, PIWIL4, NANOS3, SYCP3

Column: ADVS-11-2400692-s003.xlsx-Germ_Cells-Unnamed_2
Genes (6): SMS, FGFR3, UTF1, TNP1, PRM2, TKTL1

Column: ADVS-11-2400692-s009.xlsx-PAR-CLIP-DAZ1_overlap_of_2_reps-Table_6_PAR-CLIP-DAZ1_gene_list
Genes (1790): MT-CO2, NAA50, ZC3H18, VANGL2, ABCF3, FAM53A, TMEM120A, BZW1, SAMD1, ARFGEF1, LAMA4, SDC3, LYN, MID1, CACUL1, CAMK2N1, GLOD4, GCAT, GPX4, DPYSL2, KPNA4, SECISBP2, ORMDL1, KRTCAP3, SMIM24, TEF, ZYG11A, TRIP12, CACNA2D4, RPL10, ARHGEF12, TRMT13, SLC3A2, ECI1, AXDND1, NOTCH2NLA, MAPK13, PEX11B, FDFT1, BPNT2, TIGAR, PHTF1, MAN2C1, GTF2E2, CRKL, NOB1, NOP2, UBE2N, ZMAT2, VMA22, SEC22B, OLFML3, CALD1, PKN1, TBC1D15, RTN4, ATP5F1A, CREBZF, NDUFB9, VRK1, NAMPT, RBM4, ANP32B, POLR2M, CSNK2A1, MACROD1, C5orf15, GLS, ADD1, MAP3K12, THAP8, MKRN1, PDAP1, PTP4A2, SIDT2, TSLIG3B, CLTA, EXOC5, CACNG1, GPD2, GPS2, FLNA, SH3BGRL3, ZNF618, SPCS3, LSM4, MT-ND1, H3C2, FOXG1, CDK11A, SRSF5, SKI, AAMP, PUM1, RCAN1, NAT10, IZUMO4, LASP1, GTF2A2, AK2, SSBP3, RUMY2, PACSIN2, AHSA1, SLC30A7, SRSF9, AGO3, ATP6V1G1, RACK1, TP53, RBM23, DAD1, PGK1, AMBP, SRP54, DCAF13, TARDBP, SRSF3, SPOCK1, EXT1, IQGAP3, PRRT2, ARG2, SLC35F2, UBE2A, PPM1M, SPRING1, SGTA, LIN7C, HJV, SLC19A3, EIF3B, PSEN1, GRB2, DDX39B, ITSN1, FBXW9, RIT1, TAX1BP1, ARL1, CD37, RB1CC1, DNAJC5, H4C9, EGLN1, UBE3A, TULP3, NME2, SDCBP, CDC25B, MCUR1, ITSN2, CFP, CADM1, ATP6V0A1, RPL36, ADCY3, LSM12, UQCRC1, FADS1, FAM209A, GADD45A, UNC13D, ZNG1F, ATL2, RPS6KA3, RBM22, RBM3, LMOD2, DVL3, CMAS, UNC119, GDI2, NUFIP1, ANAPC13, FXR2, UPK3BL2, COTL1, HSPA6, ZC3H11B, LMBR1, VAMP3, THOC1, GUSB, TFRC, PRR3, ATP2A2, PSMF1, CORO1C, REC8, SNORC, MET, ILF3, DNM2, TFAP2D, TSG101, LYPLA2, ZBTB39, MYL6, ACTR8, DKC1, PARP12, PHF23, EFCAB6, FNTA, PLEKHA3, LMNB1, RPS16, NSD2, ARHGAP11A, ARF4, GDAP2, ZNF787, BIRC2, SSR3, SUPT5H, CDC42SE1, CHTF8, PLP2, CGGBP1, FN1, CRACD, ZNF267, HNRNPA0, MRPL42, E2F8, DVL2, GPR3, FRMD7, NPM1, NUTF2, RABGEF1, CLDN15, EPHA1, SUMF2, EIF2AK2, SMDT1, SPMIP1, CUL9, FBXO34, ID3, SAP18, ARPC1A, MEX3D, RDX, RNF167, SDHD, RNF44, ENO1, GDF9, NFIB, NBPF9, RPS15A, UBE2V2, VIPAS39, RNF145, HPRT1, NOXRED1, EIF4G3, YKT6, AMHR2, ZNF587, CDC26, SPARC, FKBP4, GTPBP1, STIP1, ZC3H11A, TOMM22, CYCS, CNOT8, COPS5, RBBP4, HIF1A, TUBB, RNF11, TOMM7, PHC3, AHR, ERH, TTLL3, HNRNPC, GNB1, COL6A3, CHCHD2, NUMB, RHOBTB3, ZCCHC9, TTYH3, POLG, DIAPH1, TSPAN14, AAMDC, RPN1, YWHAB, CCDC71L, CBX3, HSPA13, KLF13, KPNA3, MAP2K3, DDI2, ERGIC3, LARP4, SLC39A9, PRKDC, IL40, SNRPD2, TC2N, C5orf24, ATP11B, HDGF, TNIK, EIF5, TFDP1, FEZ2, FCF1, H1-5, MBNL3, DYRK4, HPF1, EIF2S3, DAB2IP, VAPA, CDC42EP4, PEA15, ZIC2, ERRFI1, SRPK2, USP21, PICALM, ENSA, SYNGR2, EIF2S1, PHEX, EID1, DNAJB9, HMGA1, NARS1, PAWR, AREL1, MMS19, HMGN2, UQCR11, SMC4, NECAP1, CFL1, PEX19, PPP4R2, MORF4L2, TXNL4A, RBM25, OSBPL2, FXR1, BAHCC1, PTMS, MARCKSL1, CTNNB1, NUP42, SLC41A1, SKP1, EIF3C, FBXO4, NSUN5, CASP7, PPP1R14B, GSK3A, RPL9, PSMD5, DYNLL1, LUC7L3, LITAF, BTF3L4, KIF14, ZNG1A, STRADA, TINF2, TLN1, DPH7, UNC93B1, TSSK6, H1-0, KIFBP, STRADB, OSBPL10, NSMAF, RENBP, PNN, STAT3, SIPA1L2, LBR, RC3H2, COA1, GSN, ELK4, EWSR1, UBE2D3, PALM2AKAP2, TTK, AMZ1, TMEM33, SH3GLB1, TRIM41, NET1, SMIM30, RAD23B, CDC42SE2, SMPD4, TIMM13, UCP2, MKI67, PLEKHO1, NBPF26, CLTC, RNF4, MARCKS, SDHC, ZNF490, SRRM2, MMACHC, PEG10, ARHGDIA, ZNF655, HSPA9, CTTN, EPHA10, RPP14, TOR1AIP2, VCP, MT-ND6, PPTC7, RALGDS, C8orf33, ST3GAL2, CREG1, BLMH, RPL18, CAP1, POM121C, TSLIG2, ATMIN, BACC1, TIA1, NT5DC4, NACC1, ELOF1, MAPK1IP1L, GFUS, SMIM41, LSM14A, NUP58, FBXO7, FICD, UHMK1, CDKN2C, RC3H1, ATN1, USP22, DYNLRB1, KANK2, TP53I13, VGLL4, ELP2, GCN1, TCF3, RTN4IP1, PTEN, LUC7L2, BCAP31, TBC1D20, BBS2, PPP1R8, GAPDH, ARID5B, TRMT10C, PABPC1, TTPAL, CTNNA1, ATP6AP2, SGPL1, SUGP2, SPDYA, SLC39A8, SKA1, TRAM1, USP53, SLC26A9, RFC3, CCNI, TSC22D2, LIMA1, DNAJB6, ZNF706, PLPBP, CCDC159, COL6A1, INPPL1, SUCLG1, CCND1, TNPO1, CXCL13, ZNF121, AVL9, CKAP2, DDX42, NDUFS5, DGLUCY, CENPU, SLC11A2, MYO9A, RPL6, WNK1, FABP5, BSG, LAGE3, STAG2, CSRP1, ABCF1, PLAUR, COPS7A, PUM3, PCDHGC3, UQCRHL, VBP1, FTL, MYO1A, MAP7D1, OR5B21, NUS1, HOXB2, ITGB1, SMAD4, EIF3I, DDX23, DCBLD2, AJUBA, PGM3, SLC25A38, B3GNT4, MAPK8IP3, MYBL1, RBPJ, ATG12, RACGAP1, COX7A2L, ITGA2B, RIC8B, MCM3, MAP2K4, KHSRP, EEF2, SNX12, IFT88, METTL2B, SLC38A1, RAP1B, CLDN12, HNRNPM, YTHDC2, TMSB4X, RAB35, FTH1, CDK17, TANK, LENG9, TMED9, TUT1, COLGALT2, PRSS23, LAMP2, PMAIP1, QRFP, PRKD3, NBPF14, JADE2, TIGD3, SKIL, PSMC4, STEAP1B, SURF4, RPL11, IRGQ, E2F7, TXNDC5, CRTC2, SARAF, MT-ND4, RBM15B, PNISR, CHTOP, TNKS, CFAP141, MAN1A2, PDLIM7, CRYBA1, RPL13A, CTBP1, AFDN, HNRNPK, EMP1, IGFBP5, UBA2, MED13, RETREG2, ANAPC5, DNAJA1, CD151, DTNA, CHRNA9, PDCD6, HSBP1, SETD7, ZNF692, PEBP1, PSMD10, PPIA, TSPAN3, HMCN2, H2AZ2, POFUT4, HMGN4, RAD21, RGL2, EZH2, ZBTB9, SMARCE1, STAT6, TMEM106B, ST3GAL6, ZYX, TMEM235, PLAC8L1, FAM120A, NBPF12, DYNC1H1, CD274, JAK1, IVNS1ABP, HMGB3, HSPD1, INSIG1, SFXN1, LAMB1, NBPF8, PAPOLA, HDAC1, SHF, MFN2, SLC39A14, GLRX2, PPARD, ARL4C, GCLC, ADNP, OXA1L, SEPTIN7, COX7A2, PGAP2, MIS18A, SLC4A2, IL18BP, XDH, PGAM4, AGO2, SELENOS, RAB11A, H2AJ, ZFP36L1, TSC22D1, FOXO3, SRSF1, SNRNP48, SULT2A1, SPPL3, ATP1A1, XIAP, PSMA6, ZNG1E, PARP15, DDX55, CLCC1, UNC45B, HSP90AA1, SLC2A1, CPNE3, TUBA1C, EEF1G, PKN2, SNU13, ATP6V1B2, CYRIB, CHD5, ADSL, TM9SF3, CKAP5, SELENOW, CFHR4, FYTTD1, AMPD2, NFIC, TMEM240, ELK3, CNIH4, BRD3OS, HNRNPR, ERO1A, ZNF703, SRSF2, DPY19L3, USP11, EPHX3, ADAM17, MAML1, ETS2, HSF5, ORAI2, GALNT10, EPB41L3, SMAD3, VASP, SLFN11, DCAF7, MYH9, DPY19L1, GOLGA3, RPS3, ACVR1, CPSF4, PDK2, PHAF1, GSTP1, WDR82, NPIPB12, MED29, TMEM258, XPR1, FOXJ3, IFT20, PSMC3IP, SF1, CKS1B, VEGFA, DDX17, ANKRD13A, CCIN, TIAL1, TRIOBP, VAT1, SIX2, C5orf34, ANLN, CDH24, UBA52, DDX47, HMGB1, SLC38A2, PANK2, NDUFAF4, NIBAN2, DNAJB12, MOV10, GPX1, TTC21A, NOC2L, PTP4A1, EIF4A2, COQ7, GPBP1L1, NUDT4B, TM9SF2, GMPR, HUWE1, PPIL2, KDELR2, DAZAP1, KDM4B, POR, TADA2B, EIF4G1, CMTM6, ATP5MC2, ZMYM3, PHLDB1, UBE2E3, GRB10, HNRNPH1, PEPD, DAAM1, OAZ1, UFD1, SELENON, MSMP, BRD2, PTTG1IP, CDK6, VAMP4, RMND5B, PDE12, IGFBP2, MTX3, PRKAG2, PNMA2, CTSL, PERP, H4C14, ARPC5L, KIRREL1, KPNB1, MAPKAPK2, ATAD1, HNRNPL, PARP1, FAM199X, DRG1, KIF20B, MT-ATP6, ANP32A, RRP1B, RHEB, ATRAID, BAZ1A, MT-ND3, WWTR1, BEST2, FAM91A1, LDB1, MEX3B, TARS2, PGD, HAPLN1, PTDSS1, THBS1, C6orf163, ATXN2, NBPF11, KDM1B, RFPL4A, DDX6, KIAA0930, RPS5, SRSF10, ALCAM, GRAMD2A, MCM2, CNN3, ZFAND3, ELF3, RAB5B, PPIF, TMX3, APP, GOLGB1, SLIT1, RNF41, NSF, TIMM8B, AKT2, MESD, TOR3A, NR1I2, APEX2, HDAC2, CDK12, GTPBP2, TAGLN2, FBXW11, CTRC, ATF4, RHNO1, MT-CO3, CBFB, BCL7B, CLPTM1L, ZPR1, PDE4D, BTBD3, RFC1, MGAT1, SF3B3, TYSND1, RABGGTB, CD164, NUDCD3, INHBA, GTF2I, RPL3, PRRT1B, AP1M1, CAPRIN1, MT-CO1, EIF4G2, PIM1, TRIR, AGBL5, SLC37A3, MRFAP1, MCL1, BBS10, UBQLN1, ZNF853, AKAP12, ZBTB43, TTLL12, STRAP, HTRA4, FHL1, CTNND1, RAB14, PSMB4, PLEKHB2, TRIM16, ZNF281, NDC1, OAS3, STC2, FAM229A, RAC1, C10orf53, BRK1, ZNG1B, PTPN11, TBCD, TRIM28, BIRC5, FAM177B, BCAT1, EFL1, GABARAP, RNF225, LOX, TMEM248, STARD7, MRPS6, MCTP2, UBE2S, H4C2, HACD2, PPM1B, CAMSAP1, ARHGEF1, FSCN1, NEK7, IL7R, BANF1, PKM, ANP32E, KDM1A, RPL17, SUMO4, GNRH2, LAT2, PRRC2C, CDK5RAP2, PRELID1, TMCC1, DHX37, TSFM, ERAP1, PPP2R1B, OPN1SW, TSEN34, MTMR1, ZFR, ZNF280B, P4HB, SLC71A1, TNFAIP2, FES, ADPGK, ATP5F1B, KLHDC9, ACTB, XPO1, CTDSP2, CYP51A1, PLLP, WDR12, ZBP1, MYO5A, HIGD1B, TJP1, C12orf57, STMN1, TBK1, DNAJA3, WNT5A, MED26, NFE2L3, SLC7A1, INPP5F, AP3S2, PATL1, LHX3, ATG13, PRRC2A, RPL35A, UPK3BL1, PPP2R5C, TNS3, PPP1R12A, EIF4H, CYREN, ZNF286A, RRM2, LPCAT3, TSR2, SLC35A2, AP2M1, TPT1, DLX1, STK32A, CRLF3, MTMR6, NRP1, HECTD1, LRRC58, DAPK2, PHYHD1, SPX, MLF2, RNF183, GLI3, TXNDC16, CD81, FLOT2, SLC50A1, RPS28, MBD2, LEAP2, TBX6, ZDHHC5, TMCO1, ATP6V1E1, WDR45B, PPP1CC, NBPF1, CDS2, WDTC1, ADIPOR2, TRIM32, DDX56, CCT2, CNOT9, POLR2A, FASN, UBQLN4, ENO3, SLC35E2B, DPYSL3, MINDY3, RPL27A, RASL10B, ALYREF, DR1, OLFM2, RUMY3, RBM6, ENTREP3, TRRAP, GNPDA1, SERP1, YDJC, S100A10, DBNL, CPSF7, ORC2, RPL29, C22orf31, SYNPO2, SREBF1, C9orf78, RSL1D1, ITM2C, TUBA1B, KIAA1143, SCNM1, PAQR3, ERICH6B, DIMT1, VAC14, IFT43, BAG6, NAA30, MYBPHL, GPR143, BBC3, SIPA1, ACP1, PRKAR1A, ATP5MF, ABCD3, ACOT2, SAMD5, GJD4, HNRNPA2B1, SUCLA2, NCSTN, SMAD5, H3-5, ZBTB35, SRXN1, PXDN, TRA2A, NCAPD3, SRFBP1, C9orf43, CNIH1, SETSIP, YWHAE, PNMA1, B3GALT9, CHD4, MT-ND2, TPST1, IRF1, NUDCD2, AHCTF1, HBEGF, PARD3, FSCN3, RPS18, ZNF207, TECTA, CSNK2A2, NMD3, FURIN, PPP1R11, SAFB2, HNRNPUL1, RPL36AL, RPS14, SND1, PHF1, NUCKS1, MPZL1, MT-ND5, MTDH, G3BP1, LAPTM4A, NUSAP1, KCNMA1, RNF20, EIF2AK1, PLEKHA5, SNRPA1, CEMIP2, PRPF3, VPS26C, JUN, TOP2A, CELF1, FZD9, SNRNP40, SRP14, PLCG1, TADA1, FUBP3, BSPH1, PLEKHG3, SLC1A5, FHL5, LIMK1, MRPL35, IP6K1, EFCAB9, UBE2W, EIF5AL1, GINS1, CDC34, PTGFRN, CDC23, JOSD1, PDLIM4, TREX1, NPTN, PEX39, MRNIP, PDIA3, CNOT6L, CPNE2, NPLOC4, HACD3, GTF2H2, TRAF7, SLC35H1, DNM1, HOXC8, KLF16, KIAA1217, CD180, EPHB2, TMEM109, SYN3, CEP55, PLEKHM3, RBM39, ZCCHC7, SUPT16H, SLC35A4, GTF2H3, TFAP2E, PSMD2, PYROXD2, ASCL5, MT-ND4L, SREK1, HSPB1, MSL2, PCNP, MAST4, SNX9, ARPP19, C11orf58, NDUFAF7, DAZ1, MIMS2, UBE2C, MRM2, HPCAL1, NKTR, PUS7, PEF1, ITGB1BP2, ZNF512, TXN2, BOLA1, HSP90AB1, NCKAP1, IGFBP4, EIF5A2, FBXO21, CYTH1, OCLN, ERCC6, AHNAK, ZFAND5, SCYL2, PSMB1, SNX30, PRKAA1, SMARCD1, ADGRB3, SOX9, TSHZ1, RBM34, GTF2H2C, CCDC88A, THAP12, DAZAP2, PDSS1, CD24, TPM4, EFHC1, TOPBP1, H3-3B, ATXN7L3, ACTR2, MAT2A, MMS22L, XG, ADGB, CAB39, SPTAN1, TBL1XR1, WAC, OR6S1, VASH1, MBNL1, AMOTL1, ANXA5, EIF3H, SERPINE1, RYBP, BMAL1, PDS5A, SEPTIN9, GLUL, HABP4, SELENOT, GLUD1, NIPAL4, MYRFL, GPAT4, GLRX5, TRA2B, TMEM163, ADAR, ZCCHC3, PPFIA4, CS, SRF, SLC15A4, ACTR3, BTF3, CSK, ACTL6A, GNG10, AMFR, TANC1, EXOSC9, EGFR, TXNRD1, BUB3, MSL3, PYGO2, RPLP1, TGFBI, NBPF15, RPS6KC1, WSB1, NOL6, SPEF1, EARS2, CCT6A, RPL7A, PFN1, DHX34, B4GALT2, HES7, LZIC, CANX, PRPF19, TIMM8A, ZFX, SPCS1, STT3B, AMD1, POLR1A, AP5Z1, TIMMDC1, XPO6, GATAD2B, ZNF513, ADAM10, FBXW2, TNFAIP1, RTL6, METTL9, DOCK7, SPG11, TOMM70, RCC2, TM4SF1, CISD3, LOXL3, DAZ2, NF1, MSL1, NOTCH2, DERL1, RNF187, FTCDNL1, FGFR3, STX17, SEPHS2, RPN2, RBMX, LRIG1, UQCRH, SRPK1, NPEPPS, SCGB3A1, FAM3C, ACTG1, FKBP1A, HP1BP3, CTH, LMNB2, RPS10-NUDT3, AP3M1, PPIL1, MEIOC, SLC46A3, KCNJ14, PIGO, IPO5, MAPK1, SLC29A1, TPK1, OSBPL7, PCMT1, NAA11, PSMD11, BICDL1, FIG4, E2F6, CAPZA2, ITGA5, HOXA9, SFPQ, API5, MNMIP1, CSE1L, PWP2, TMEM127, CBX1, CCN1, DDX3X, COPRS, ZNF595, HSPH1, CAPZB, CPSF2, TXLNG, LRPPRC, AP5M1, SMC2, SLC6A15, ENO2, FCHSD1, GLO1, ZNF275, SERPINH1, NADK, CAPZA1, MMP23B, PQBP1, PYURF, MYBPC1, TUG1, SPAG17, POLR2B, CDV3, NBN, FOXK1, STRN4, HNRNPD, SRP72, TNRC6A, ASB13, SDS, FAM89B, SEL1L, MTCL3, CRCP, YTHDF2, PPP2CA, SMU1, PNRC2, LOC728392, RBM26, KANSL1, ATP6V1C1, EI24, TCF7L2, FKBP14, UBE2H, EEF1A1, TMEM39A, INCENP, YME1L1, EMP3, HNRNPA3, SELENOH, HDLBP, TCEAL9, CCNH, CDK4, MAD2L1, MRPS26, ILF2, PPP1R10, HIF1AN, ADIPOR1, CHERP, TPBG, HEATR6, H2BK1, PCLO, USP34, SDC1, SAR1B, CDIPT, MATR3, ANKUB1, DAZ3, PDLIM1, CASC3, AP1G1, FKBP10, TOP2B, RFPL4AL1, MRPL24, APH1A, NUP62, CPNE8, CHPF, PID1, NBPF19, MACROH2A2, TMEM39B, RUMY4, SON, SETX, PITHD1, RPL4, MRPS27, CCDC97, PSMA1, FGFR1, CDK2AP1, PDCD2, TMEM250, RRP36, RPRD1B, TSPAN13, TUBA1A, AKIRIN1, RAB18, KPNA2, NEK9, RPL7L1, IST1, WDR74, RPL15, ZFAND6, SPATA21, ATF7IP, RPS23, ALG10B, GORASP2, ARHGEF4, SDR39U1, TMEM208, ARIH2, ACTN4, ATP1B3, PMF1-BGLAP, RAB7A, UBE2V1, EFTUD2, BBX, TMTC3, GP5, RSL24D1, VAPB, NUP210L, ZNF148, ARF6, PAFAH1B2, ZC3HAV1L, XRCC5, PABPC1L, GNB5, CNOT1, MED13L, DCLRE1B, ANKRD52, FBXL14, CLSPN, CD109, CLIC1, KANSL2, IGF2R, HYPK, RBFOX2, ALG13, RAB5A, ZMIZ2, GET4, ALDH1B1, FKBP11, LARP4B, WEE1, SIGMAR1, C1orf54, ALKBH5, CD44, MARCHF6, MYD88, SET, PPP4R3A, ERBIN, PTPN3, PIP4P1, MSH2, ENAH, PLBD2, F3, SF3A1, LANCL2, DTX2, PARP6, CENPA, KANSL3, CPEB4, KIF5B, HNRNPU, POLR2K, KAT7, IFFO2, PLK2, SEC61A1, ENC1, CAD, DCAF17, EIF2AK4, VGLL3, RAI14, ARPC5, CLEC2L, C19orf67, WDR1, LTO1, LPCAT1, EIF1, INPP5E, TACC1, HSPA4, USP46, PAK2, UCHL1, SYPL1, TMBIM6, FNBP1L, C6orf62, DHRS13, MTRF1L, GTF3C4, KHDRBS1, KCNS1, KMT2C, PABPN1, PITX1, VOPP1, HSPA8, CARS2, PER3, CCT3, PMP22, PPP1R2, MIER1, RPL10A, BRD10, SLC71A2, TMPO, UBL5, FOXD1, CANT1, CALM2, TUBB4B, TIMM17A, MKLN1, ABL2, SSX2IP, H1-2, MDP1, CEP170B, PCED1B, CHMP1A, FSTL1, MMP2, HDHD5, LBH, AUTS2, NDUFA11, FAM13B, TMEM14C, DCP2, SENP2, HOXD13, RPL23A, RPL37, HGS, TFCP2, TOR4A, TPD52L2, FOXK2, SUZ12, WDR18, H3-3A, RAN, TOM1, AOC2, USP13, TMED7-TICAM2, ARID1B, TSPAN6, MPRIP, LEPROT, KMT2D, CIRBP, IL6R, HEATR1, RPL8, RTF1, RERE, SLC25A3, HAUS4, FBXL2, HFM1, ARF5, IPO8, CPSF6, NDUFA5, CHRAC1, IDS, GLIS3, CFAP126, M6PR, ANXA1, ESYT1, THAP5, MRGBP, BCLAF1, DSE, RNF220, GBP4, MMD, PLXDC1, NRAS, DAZ4, CBX6, DDAH2, ETF1, JPT1, ITGAV, GUCA2A, ASB14, MAT2B, CFAP157, GNB2, B2M, C11orf65, TMEM164, CDK2, CERS2, PRPF8, CERS5, LARP1, MRPL30, DDOST, MT-CYB, PKP4, H4C15, PDGFC, ATP6V0A2, YWHAZ, IFNGR1, DBN1, TPRG1, MEIS2, MANF, TNC, MAP3K1, IDH1, SH3BP2, TCP1, DRC1, PGAM1, CRNKL1, POMT2, PSMB7, EFR3A, KDELR1, PARD6B, GANAB, GNGT2, COL1A1, QSER1, RPA2, VMP1, CSNK1E, FUBP1, ULK3, PRRC1, LMAN1, PCYOX1, UBP1, MDM2, SACK1E, SMNDC1, KDM2A, CNTF, FOXP1, MMP14, RBPJL, EEIG2, PRKAR2A, EGR1, QKI, DST, MTERF2, RPLP0, PCBP2, AZIN1, PLPP5, PSME4, DNTTIP2, FBXL20
